Gene lists read by software from the paper's tables and supplementary files (Rummagene). Names were converted to human gene symbols, whatever the organism studied; row order is not kept.

Genes (8): C4A C5 C6 C12orf57 C7 C9 C3 C2
Column: 13002_2016_Article_80.nxml--Judgment_matrix
Caption: of each criterion by making a pairwise comparison. The seven-point preference scale of Saaty [**3**]  Judgement of matrix and consistency check of the value criteriaC1C2C3C4C5C6C7C8C9C10

Paper: PMC4731935
